Gene lists read by software from the paper's tables and supplementary files (Rummagene). Names were converted to human gene symbols, whatever the organism studied; row order is not kept.

Genes (203): AARD, ABCD2, ABTB2, ACE, ACSM1, ADGRA3, AEN, ANKS6, ANXA1, ANXA4, AP1S1, AR, ARHGEF28, ASB8, ASCL2, BFSP1, C5AR2, CAPN2, CARMIL3, CAVIN1, CBR3, CCDC150, CCIN, CD200R1L, CD70, CDH2, CDKN2C, CERCAM, CFH, CIMAP2, CSF1, CTNNA1, CYP27A1, CYTL1, DDO, DEFA3, DKK2, DLL1, DNAI3, DPY19L2, DPYSL4, ECT2, EDA2R, EFNA5, EPAS1, ERI1, F8, FDXR, FGFR1, FLCN, FSD1L, FUT6, GARIN1A, GBP3, GFI1, GLB1L2, GLI3, GLIS3, GPR173, GPR183, GPRIN1, GSDMB, HAVCR2, HBB, HK2, HLA-DQA1, HMGA2, HOOK1, HOXA3, HOXA6, HPGDS, HS6ST2, IFNLR1, IL3RA, IL4, ILRUN, INPP5J, INTS7, IRGM, ITGAD, KIF1A, KLHL32, KLRC2, KLRF2, KRT1, LAG3, LARGE1, LGALS1, LOXL4, LRFN4, LRRN1, LYNX1, LYPD6B, MCF2L2, MDFIC, MEST, MEX3B, MID2, MMP1, MPV17L, MRPS10, MSMP, MT1E, NAALAD2, NDN, NECTIN1, NIPSNAP3B, NLGN4Y, NSF, OBSCN, OBSL1, OCLN, OR7D2, P3H3, PATL2, PBX4, PCCA, PDCD1LG2, PIEZO2, PKP2, PLEKHH2, PLPP2, PMP22, PRDM1, PRDM16, PTGDR2, PTGER3, PTK7, PTPRD, PTX4, RAB11FIP5, RAB38, RAB44, RARB, RBL1, RBM44, RFX8, RGMB, RMC1, RNF112, RNF152, RPS6KL1, RRM1, RTP5, SAMD13, SATB2, SDHA, SERPINH1, SGCE, SGMS2, SIGLEC9, SLC1A4, SLC22A17, SLC25A24, SLC39A11, SLC6A3, SLC9A9, SLITRK5, SMPDL3A, SPATS2L, SPMIP5, SPRY2, ST6GAL2, ST8SIA1, SYT7, TAFA1, TAP2, TDRD7, TIMD4, TM4SF19, TMCO4, TMEM125, TMEM198, TMEM213, TMEM220, TNFRSF19, TPRG1, TRHDE, TRPC3, TSPAN2, TXNRD3, UBQLNL, UNC119, VNN2, WDR17, WDR41, WEE1, WWTR1, YWHAQ, ZC3H12B, ZNF334, ZNF385D, ZNF391, ZNF497, ZNF521, ZNF532, ZNF608, ZNF629, ZNF630, ZNF662, ZNF727, ZNF74, ZNF835
Column: Supplementaryfile1.xlsx-Table_S1-Supplemental_Table_1_Genes_differentially_expressed_at_baseline_in_pediatric_cancer_survivors_compared_to_controls

Genes (205): AARD, ABCD2, ABTB2, ACE, ACSM1, ADGRA3, AEN, ANKS6, ANXA1, ANXA4, AP1S1, AR, ARHGEF28, ASB8, ASCL2, BFSP1, C5AR2, CAPN2, CARMIL3, CAVIN1, CBR3, CCDC150, CCIN, CD200R1L, CD70, CDH2, CDKN2C, CERCAM, CFH, CIMAP2, CSF1, CTNNA1, CYP27A1, CYTL1, DDO, DEFA3, DKK2, DLL1, DNAI3, DPY19L2, DPYSL4, ECT2, EDA2R, EFNA5, EPAS1, ERI1, F8, FDXR, FGFR1, FLCN, FSD1L, FUT6, GARIN1A, GBP3, GFI1, GLB1L2, GLI3, GLIS3, GPR173, GPR183, GPRIN1, GSDMB, HAVCR2, HBB, HK2, HLA-DQA1, HMGA2, HOOK1, HOXA3, HOXA6, HPGDS, HS6ST2, IFNLR1, IL3RA, IL4, ILRUN, INPP5J, INTS7, IRGM, ITGAD, KIF1A, KLHL32, KLRC2, KLRF2, KRT1, LAG3, LARGE1, LGALS1, LOXL4, LRFN4, LRRN1, LYNX1, LYPD6B, MCF2L2, MDFIC, MEST, MEX3B, MID2, MMP1, MPV17L, MRPS10, MSMP, MT-ND3, MT-ND6, MT1E, NAALAD2, NDN, NECTIN1, NIPSNAP3B, NLGN4Y, NSF, OBSCN, OBSL1, OCLN, OR7D2, P3H3, PATL2, PBX4, PCCA, PDCD1LG2, PIEZO2, PKP2, PLEKHH2, PLPP2, PMP22, PRDM1, PRDM16, PTGDR2, PTGER3, PTK7, PTPRD, PTX4, RAB11FIP5, RAB38, RAB44, RARB, RBL1, RBM44, RFX8, RGMB, RMC1, RNF112, RNF152, RPS6KL1, RRM1, RTP5, SAMD13, SATB2, SDHA, SERPINH1, SGCE, SGMS2, SIGLEC9, SLC1A4, SLC22A17, SLC25A24, SLC39A11, SLC6A3, SLC9A9, SLITRK5, SMPDL3A, SPATS2L, SPMIP5, SPRY2, ST6GAL2, ST8SIA1, SYT7, TAFA1, TAP2, TDRD7, TIMD4, TM4SF19, TMCO4, TMEM125, TMEM198, TMEM213, TMEM220, TNFRSF19, TPRG1, TRHDE, TRPC3, TSPAN2, TXNRD3, UBQLNL, UNC119, VNN2, WDR17, WDR41, WEE1, WWTR1, YWHAQ, ZC3H12B, ZNF334, ZNF385D, ZNF391, ZNF497, ZNF521, ZNF532, ZNF608, ZNF629, ZNF630, ZNF662, ZNF727, ZNF74, ZNF835
Column: Supplementaryfile1.xlsx-Table_S1-Unnamed_4

Genes (164): ACP3, ADAMTSL4, ADGRE1, ADGRE2, ADGRE3, AIF1, ANPEP, AQP9, ARHGEF10L, ASB13, ASGR1, ATP6V0A1, BST1, BTBD19, C19orf38, C1QA, C5AR1, CD14, CD300E, CD300LF, CD302, CD34, CD4, CDKN1C, CFP, CHST15, CKAP4, CLEC7A, CPM, CPVL, CSF1R, CSF2RA, CSTA, CTSL, CXCL16, CXCR3, CYBB, CYP1B1, DENND3, DHRS9, ENHO, EPB41L3, EPHB3, ERICH1, ETAA1, FCN1, FGD4, FMNL2, FPR1, FPR2, FZD1, GASK1B, GDPD5, GPR162, GRAMD4, HCAR2, HCAR3, HCK, HDC, HK3, HNMT, HTR7, IFI30, IFNGR2, IL1B, IRAG1, JAML, JDP2, JUP, KCNC3, KDSR, KLRC3, LILRA1, LILRA4, LILRA5, LILRA6, LILRB2, LILRB3, LILRB4, LRP1, LRRC25, LRRK2, LTF, LTV1, LYNX1, LYPD2, MAFB, MARCO, MEFV, MMP17, MPEG1, MS4A14, MS4A6A, MS4A7, MTARC1, MYBPC3, MYOF, NCF2, NEURL1, NFAM1, NLRC4, P2RY13, P2RY2, PDK4, PIAS3, PID1, PLBD1, PLD4, PLXNB2, PLXND1, PPP1CC, PPP1R17, PRDM8, PTPN13, PTPRO, PUS10, RASGRP4, RBP7, RCN1, RIN2, RNF144B, RPH3A, RRAGD, RTN4RL1, S100A12, S100A9, SAMD4A, SASH1, SERPINA1, SETD7, SEZ6L, SHTN1, SIRPB1, SIRPB2, SLC11A1, SLC15A3, SLC31A2, SLC37A2, SLC6A12, SLC7A7, SLC8A1, SLITRK4, SNX32, SPI1, TAGLN, TBC1D8, TGFBI, TLE3, TLR2, TLR8, TMEM150B, TMEM176A, TMEM176B, TNFAIP2, TNFRSF8, TPPP3, TREM1, TRIB1, UBE2E2, VCAN, VIPR1, VMO1, WDFY3, ZNF703
Column: Supplementaryfile1.xlsx-Table_S3-Supplemental_Table_3_Genes_differentially_affected_by_exercise_pediatric_cancer_survivors_compared_to_controls; Supplementaryfile1.xlsx-Table_S3-Unnamed_4

Genes (26): ANPEP, ASGR1, CD14, CHST15, CREB1, FPR2, HCAR2, HCK, HDAC9, IL1B, JUP, LILRA5, LILRB2, LTF, MAP2K7, MAPK8, MEFV, NLRC4, PIAS3, PPP1CC, RASGRP4, S100A9, SLC8A1, TNFRSF8, UBE2E2, VCAN
Column: Supplementaryfile1.xlsx-Table_S5-Supplemental_Table_5_Molecules_relationship_within_the_gene_network_altered_by_exercise

Genes (19): ACP3, ANPEP, CD14, CHST15, CREB1, CSF1R, FPR2, HCK, IL1B, JUP, LTF, MAP2K7, MAPK8, NLRC4, S100A12, S100A9, SLC37A2, TNFRSF8, VCAN
Column: Supplementaryfile1.xlsx-Table_S5-Unnamed_2

Paper: PMC12380555
